Gene lists read by software from the paper's tables and supplementary files (Rummagene). Names were converted to human gene symbols, whatever the organism studied; row order is not kept.

Genes (5): PTER, SNCAIP, COL14A1, TRPT1, FOXH1
Column: pone.0142007.s001.xlsx-bacaLgCnaGainLossAnnotat-Unnamed_113

Genes (5): SNTB1, STX17, KCNK4, CCM2, CD1E
Column: pone.0142007.s001.xlsx-bacaLgCnaGainLossAnnotat-Unnamed_116

Genes (5): GPR137, SLC33A2, CD1B, MINDY3, CDC45
Column: pone.0142007.s001.xlsx-bacaLgCnaGainLossAnnotat-Unnamed_117

Genes (5): UFD1, C8orf82, HAS2, PPIC, ITGA8
Column: pone.0142007.s001.xlsx-bacaLgCnaGainLossAnnotat-Unnamed_118

Genes (5): FKBP2, ARHGAP39, CREB3L2, NMT2, PRDM6
Column: pone.0142007.s001.xlsx-bacaLgCnaGainLossAnnotat-Unnamed_120

Genes (5): PTN, ZNF7, FERMT3, BAAT, CSNK1G3
Column: pone.0142007.s001.xlsx-bacaLgCnaGainLossAnnotat-Unnamed_123

Genes (5): ZNF608, MRPL50, CHRM2, STIP1, ZNF517
Column: pone.0142007.s001.xlsx-bacaLgCnaGainLossAnnotat-Unnamed_124

Genes (5): ESS2, RPL8, ZNF189, ZHX2, MACROD1
Column: pone.0142007.s001.xlsx-bacaLgCnaGainLossAnnotat-Unnamed_125

Genes (5): MEIG1, FLRT1, ZNF34, DERL1, ALDOB
Column: pone.0142007.s001.xlsx-bacaLgCnaGainLossAnnotat-Unnamed_126

Genes (6): PGAP4, TBC1D31, ZNF250, OTUB1, DCLRE1C, DGCR2
Column: pone.0142007.s001.xlsx-bacaLgCnaGainLossAnnotat-Unnamed_127

Genes (7): FAM180A, GRAMD2B, COX8A, SACK1A, RNF20, SUV39H2, ZNF16
Column: pone.0142007.s001.xlsx-bacaLgCnaGainLossAnnotat-Unnamed_128

Genes (5): HSPA14, SLC13A4, GRIN3A, ZNF74, NAA40
Column: pone.0142007.s001.xlsx-bacaLgCnaGainLossAnnotat-Unnamed_129

Genes (5): FAM107B, NTAQ1, MARK2, ALDH7A1, KLHL22
Column: pone.0142007.s001.xlsx-bacaLgCnaGainLossAnnotat-Unnamed_131

Genes (5): FRMD4A, MED15, SMC2, CHRNA3, SPMIP10
Column: pone.0142007.s001.xlsx-bacaLgCnaGainLossAnnotat-Unnamed_133

Genes (5): OR13C8, FAM91A1, CYREN, PRPF18, P2RX6
Column: pone.0142007.s001.xlsx-bacaLgCnaGainLossAnnotat-Unnamed_138

Genes (7): PRRC1, SLC7A4, BEND7, LIMCH1, TMEM140, FER1L6, ATL3
Column: pone.0142007.s001.xlsx-bacaLgCnaGainLossAnnotat-Unnamed_139

Genes (8): PHOX2B, TMEM65, AGBL3, CTXN3, OR13F1, SEPHS1, TUBA3C, MRPL33
Column: pone.0142007.s001.xlsx-bacaLgCnaGainLossAnnotat-Unnamed_140

Genes (5): ETF1, TATDN1, SLC30A9, AIFM3, SLC12A2
Column: pone.0142007.s001.xlsx-bacaLgCnaGainLossAnnotat-Unnamed_142

Genes (5): BEND4, BPGM, NDUFB9, CRKL, FBN2
Column: pone.0142007.s001.xlsx-bacaLgCnaGainLossAnnotat-Unnamed_143

Genes (5): SNAP29, LGALS12, SLC27A6, MTSS1, SHISA3
Column: pone.0142007.s001.xlsx-bacaLgCnaGainLossAnnotat-Unnamed_144

Genes (5): ATP8A1, ISOC1, SQLE, PLAAT5, PI4KA
Column: pone.0142007.s001.xlsx-bacaLgCnaGainLossAnnotat-Unnamed_145

Genes (7): OR13D1, SERPIND1, ZNF572, MCM10, ADAMTS19, GRXCR1, SLC22A10
Column: pone.0142007.s001.xlsx-bacaLgCnaGainLossAnnotat-Unnamed_146

Genes (5): WASHC5, SH3BP5L, UCMA, MINAR2, NIPSNAP3A
Column: pone.0142007.s001.xlsx-bacaLgCnaGainLossAnnotat-Unnamed_147

Genes (6): ABCA1, CHSY3, OPTN, ZNF672, KCTD8, SLC22A8
Column: pone.0142007.s001.xlsx-bacaLgCnaGainLossAnnotat-Unnamed_148

Genes (5): FSD1L, SLC22A6, CCDC3, HIC2, ZNF692
Column: pone.0142007.s001.xlsx-bacaLgCnaGainLossAnnotat-Unnamed_149

Genes (6): UBE2L3, SLC3A2, TMEM38B, CDC123, GUF1, LYRM7
Column: pone.0142007.s001.xlsx-bacaLgCnaGainLossAnnotat-Unnamed_151

Genes (6): YDJC, GNPDA2, ZNF462, NUDT5, TRIB1, STX5
Column: pone.0142007.s001.xlsx-bacaLgCnaGainLossAnnotat-Unnamed_152

Genes (5): CCDC116, GABRG1, RAD23B, TAF6L, SEC61A2
Column: pone.0142007.s001.xlsx-bacaLgCnaGainLossAnnotat-Unnamed_153

Genes (5): POLR2G, SDF2L1, GABRA2, KLF4, DHTKD1
Column: pone.0142007.s001.xlsx-bacaLgCnaGainLossAnnotat-Unnamed_154

Genes (6): ACTL7A, ZBTB3, ZNF425, UPF2, LRATD2, CDC42SE2
Column: pone.0142007.s001.xlsx-bacaLgCnaGainLossAnnotat-Unnamed_155

Genes (5): MYC, PROSER2, TTC9C, RAPGEF6, ACTL7B
Column: pone.0142007.s001.xlsx-bacaLgCnaGainLossAnnotat-Unnamed_156

Genes (7): ECHDC3, PPIL2, FNIP1, ZNF398, GSDMC, BSCL2, ELP1
Column: pone.0142007.s001.xlsx-bacaLgCnaGainLossAnnotat-Unnamed_157

Genes (6): YPEL1, USP6NL, GNG3, ZNF282, CYRIB, ABITRAM
Column: pone.0142007.s001.xlsx-bacaLgCnaGainLossAnnotat-Unnamed_158

Genes (7): CTNNAL1, ASAP1, UBXN1, CELF2, MAPK1, GABRA4, ZNF777
Column: pone.0142007.s001.xlsx-bacaLgCnaGainLossAnnotat-Unnamed_159

Genes (6): TMEM245, ZNF746, GATA3, ACSL6, ADCY8, UQCC3
Column: pone.0142007.s001.xlsx-bacaLgCnaGainLossAnnotat-Unnamed_160

Genes (7): TAF3, FRRS1L, GABRB1, PPM1F, CSKMT, LDHB, KRABD3
Column: pone.0142007.s001.xlsx-bacaLgCnaGainLossAnnotat-Unnamed_161

Genes (5): ATP10D, GANAB, P4HA2, PTPN3, KIN
Column: pone.0142007.s001.xlsx-bacaLgCnaGainLossAnnotat-Unnamed_163

Genes (6): CORIN, ZWINT, GIMAP8, ITIH2, PDLIM4, B3GAT3
Column: pone.0142007.s001.xlsx-bacaLgCnaGainLossAnnotat-Unnamed_164

Genes (6): ROM1, SLC22A4, PCDH15, NFXL1, PALM2AKAP2, ITIH5
Column: pone.0142007.s001.xlsx-bacaLgCnaGainLossAnnotat-Unnamed_165

Genes (5): REPIN1, IRF1, NIPAL1, CSTF2T, PFKFB3
Column: pone.0142007.s001.xlsx-bacaLgCnaGainLossAnnotat-Unnamed_168

Genes (5): A1CF, SCGB1A1, RBM17, GIMAP1, RAD50
Column: pone.0142007.s001.xlsx-bacaLgCnaGainLossAnnotat-Unnamed_170

Genes (5): ASRGL1, GIMAP4, TEC, TXNDC8, IL13
Column: pone.0142007.s001.xlsx-bacaLgCnaGainLossAnnotat-Unnamed_171

Genes (6): ECPAS, ASB13, SOWAHA, OCIAD1, TMEM176B, PAPSS2
Column: pone.0142007.s001.xlsx-bacaLgCnaGainLossAnnotat-Unnamed_177

Genes (5): NET1, DCUN1D4, PTGR1, RAB3IL1, UQCRQ
Column: pone.0142007.s001.xlsx-bacaLgCnaGainLossAnnotat-Unnamed_180

Genes (5): PITRM1, GSX2, SLC4A2, TCF7, MYRF
Column: pone.0142007.s001.xlsx-bacaLgCnaGainLossAnnotat-Unnamed_189

Genes (6): UGCG, PDGFRA, FASTK, DAGLA, PFKP, SKP1
Column: pone.0142007.s001.xlsx-bacaLgCnaGainLossAnnotat-Unnamed_190

Genes (6): CHPF2, PDCL2, TMEM216, KIAA1958, SAR1B, IDI1
Column: pone.0142007.s001.xlsx-bacaLgCnaGainLossAnnotat-Unnamed_196

Genes (5): CEP135, C5orf24, CRYGN, DDB1, SLC46A2
Column: pone.0142007.s001.xlsx-bacaLgCnaGainLossAnnotat-Unnamed_200

Genes (5): CXCL14, ARL9, CD6, KMT2C, SLC31A2
Column: pone.0142007.s001.xlsx-bacaLgCnaGainLossAnnotat-Unnamed_207

Genes (5): CCT8L2, SPMAP2L, FKBP15, TMEM132A, DIP2C
Column: pone.0142007.s001.xlsx-bacaLgCnaGainLossAnnotat-Unnamed_208

Genes (5): TMEM109, HOPX, SLC25A48, XRCC2, SLC31A1
Column: pone.0142007.s001.xlsx-bacaLgCnaGainLossAnnotat-Unnamed_209

Genes (5): REST, CCDC86, STING1, BSPRY, SMAD5
Column: pone.0142007.s001.xlsx-bacaLgCnaGainLossAnnotat-Unnamed_213

Genes (5): TRPC7, MS4A10, DPP6, NOA1, HDHD3
Column: pone.0142007.s001.xlsx-bacaLgCnaGainLossAnnotat-Unnamed_214

Genes (5): ZNF618, MS4A13, NRG2, CNPY1, PKD2L2
Column: pone.0142007.s001.xlsx-bacaLgCnaGainLossAnnotat-Unnamed_219

Genes (5): HBEGF, RBM33, COL27A1, KIF20A, TECRL
Column: pone.0142007.s001.xlsx-bacaLgCnaGainLossAnnotat-Unnamed_223

Genes (5): DNAJB6, SIL1, HARS2, PAPPA, TMPRSS11D
Column: pone.0142007.s001.xlsx-bacaLgCnaGainLossAnnotat-Unnamed_234

Genes (19): KLHL29, CADPS, FAM110C, CNTN6, ARAP2, TMEM161B, TSPAN19, LAPTM4B, MFAP3L, RPS24, FGF4, ANO5, NAF1, NRAS, ZNF804A, PCDH18, ZNF496, KCNU1, PGR
Column: pone.0142007.s001.xlsx-clacLgGainLossAnnotat-Unnamed_5

Genes (17): ARHGAP42, MICOS10, NOTCH2, NLRP3, HK2, ZC3H15, CDKN2B, LRRIQ1, EML4, FANCF, RASA1, PCDH7, PDIA4, KAT2B, CEP15, LTO1, DNMT1
Column: pone.0142007.s001.xlsx-clacLgGainLossAnnotat-Unnamed_7

Genes (16): ERICH5, ALX1, COX7A2L, EDIL3, SEMA4F, GAS2, ITGAV, EZH2, NPY5R, CNTN5, ENO1, PP2D1, CCND1, ACP1, PTPRG, GALNT13
Column: pone.0142007.s001.xlsx-clacLgGainLossAnnotat-Unnamed_8

Genes (15): CHORDC1, MFSD2B, SVIP, SLC7A13, PDE4DIP, RASSF9, DUSP26, CUL1, OR2B11, TMA16, M1AP, FAM171B, TPCN2, PCDH10, PGK1
Column: pone.0142007.s001.xlsx-clacLgGainLossAnnotat-Unnamed_9

Genes (14): KCNT2, KCNG3, ZSWIM2, EFHB, BAAT, POP1, DMRTA1, KCNJ3, TESMIN, DOK1, WDCP, NAALAD2, RNF122, LRRCC1
Column: pone.0142007.s001.xlsx-clacLgGainLossAnnotat-Unnamed_10

Genes (14): TTI2, NIPAL2, UBE2D3, CNTN3, E2F5, DLG2, MRGPRF, MGAT4C, MTA3, CALCRL, ELAVL2, GCSAML, MRPL50, LOXL3
Column: pone.0142007.s001.xlsx-clacLgGainLossAnnotat-Unnamed_11

Genes (14): B3GALT2, CCDC90B, PDZRN3, IZUMO3, MRPL21, TP53I3, CA1, DQX1, NR4A2, OR6C4, ALDOB, KCNS2, POFUT3, ZC3H11D
Column: pone.0142007.s001.xlsx-clacLgGainLossAnnotat-Unnamed_13

Genes (12): GPD2, RLIG1, GALNTL6, ITPRIPL1, TLX2, CA3, GULP1, GLRX2, STK3, PGAP4, PFN4, CPT1A
Column: pone.0142007.s001.xlsx-clacLgGainLossAnnotat-Unnamed_14

Genes (13): OR4L1, PCF11, NRG1, LBX2, CA2, SNTG2, RNF20, OSR2, CEP290, RO60, FOLH1, TUSC1, NCAPH
Column: pone.0142007.s001.xlsx-clacLgGainLossAnnotat-Unnamed_15

Genes (16): VPS13B, ITSN2, TMTC3, GALNT5, HMGB2, PRKAB2, NOX4, UCHL5, CATSPERB, TTC31, RAB30, PLAA, PSKH2, GRIN3A, TPO, COL5A2
Column: pone.0142007.s001.xlsx-clacLgGainLossAnnotat-Unnamed_16

Genes (10): IFT74, ERMN, TYR, RGS2, DDIAS, CYLC2, TC2N, MOGS, PPP6R3, PXDN
Column: pone.0142007.s001.xlsx-clacLgGainLossAnnotat-Unnamed_17

Genes (11): RGS13, FMO5, CYTIP, LRRC19, PRCP, SAP30, WBP1, FBLN5, CIAO1, MYT1L, GRM5
Column: pone.0142007.s001.xlsx-clacLgGainLossAnnotat-Unnamed_18

Genes (10): TRIP11, SCRG1, RTKN, TMEM127, ACVR1C, EIPR1, ATP6V0D2, IFT74, CHD1L, RGS1
Column: pone.0142007.s001.xlsx-clacLgGainLossAnnotat-Unnamed_19

Genes (12): ACVR1, HAND2, STARD7, C11orf24, TEK, WDR54, FAM181B, RGS21, RAB38, TRAPPC12, RGS22, PTRHD1
Column: pone.0142007.s001.xlsx-clacLgGainLossAnnotat-Unnamed_20

Genes (8): CENPO, DUSP2, RGS18, BCL9, KMT5B, DHRS13, FBXO8, CPSF2
Column: pone.0142007.s001.xlsx-clacLgGainLossAnnotat-Unnamed_21

Genes (8): DCTN1, BRINP3, RNASEH1, ACP6, CHKA, SLC24A4, ADCY3, FBXO43
Column: pone.0142007.s001.xlsx-clacLgGainLossAnnotat-Unnamed_22

Genes (7): RPS7, DNAJC27, TCIRG1, EQTN, CEP44, WWP1, SLC4A5
Column: pone.0142007.s001.xlsx-clacLgGainLossAnnotat-Unnamed_23

Genes (10): MOB3B, ADRA2B, RMDN1, NDUFS8, GJA8, HPGD, EFR3B, COLEC11, RIN3, MTHFD2
Column: pone.0142007.s001.xlsx-clacLgGainLossAnnotat-Unnamed_24

Genes (9): GLRA3, ALLC, CCDC148, LGMN, CPNE3, POMC, MOB1A, GPAT2, IFNK
Column: pone.0142007.s001.xlsx-clacLgGainLossAnnotat-Unnamed_25

Genes (8): DCDC2C, GOLGA5, C9orf72, KCTD3, BOLA3, CNGB3, DNMT3A, ADAM29
Column: pone.0142007.s001.xlsx-clacLgGainLossAnnotat-Unnamed_26

Genes (12): KCNIP3, SOX11, LINGO2, CHGA, RNF19A, CNBD1, CD160, DEFB131A, TET3, USH2A, ALDH3B2, PKP4
Column: pone.0142007.s001.xlsx-clacLgGainLossAnnotat-Unnamed_27

Genes (7): RNF115, ITPK1, TBX10, DGUOK, PROM2, DAPL1, DTNB
Column: pone.0142007.s001.xlsx-clacLgGainLossAnnotat-Unnamed_28

Genes (8): TOPORS, ANKRD46, ZNF2, POLR3C, ASXL2, TANC1, NDUFV1, MMP16
Column: pone.0142007.s001.xlsx-clacLgGainLossAnnotat-Unnamed_30

Genes (7): PABPC1, ZNF514, RNF144A, BAZ2B, PIAS3, GSTP1, RAB10
Column: pone.0142007.s001.xlsx-clacLgGainLossAnnotat-Unnamed_32

Genes (6): CABP2, MRPS5, RIPK2, ANKRD35, YWHAZ, GAREM2
Column: pone.0142007.s001.xlsx-clacLgGainLossAnnotat-Unnamed_33

Genes (6): MAL, HADHA, CDK2AP2, C2orf78, LIX1L, OSGIN2
Column: pone.0142007.s001.xlsx-clacLgGainLossAnnotat-Unnamed_34

Genes (9): ADGRF3, KIDINS220, ANKRD34A, RNF38, AIP, TPRKB, NPHP1, GRHL2, PLA2R1
Column: pone.0142007.s001.xlsx-clacLgGainLossAnnotat-Unnamed_36

Genes (8): NCALD, DECR1, ITGB6, SELENOI, TMEM134, MBOAT2, POLR3GL, NAT8
Column: pone.0142007.s001.xlsx-clacLgGainLossAnnotat-Unnamed_37

Genes (7): ASAP2, ALMS1, CABP4, CALB1, BUB1, DRC1, TXNIP
Column: pone.0142007.s001.xlsx-clacLgGainLossAnnotat-Unnamed_38

Genes (7): HJV, ITGB1BP1, GPR152, OTOF, RBMS1, TMEM64, ACOXL
Column: pone.0142007.s001.xlsx-clacLgGainLossAnnotat-Unnamed_39

Genes (6): CPSF3, RRM2B, NECAB1, CIMIP2C, EGR4, PPP1CA
Column: pone.0142007.s001.xlsx-clacLgGainLossAnnotat-Unnamed_40

Genes (8): BCL2L11, PIP4P2, RPS6KB2, IAH1, UBR5, TANK, FBXO41, CIB4
Column: pone.0142007.s001.xlsx-clacLgGainLossAnnotat-Unnamed_41

Genes (7): PRADC1, ODF1, TAF1B, CLCF1, DPYSL5, SLC26A7, MERTK
Column: pone.0142007.s001.xlsx-clacLgGainLossAnnotat-Unnamed_44

Genes (9): TMEM87B, KLF10, POLD4, SMYD5, MAPRE3, GRHL1, H4C3, PSMD14, RUNX1T1
Column: pone.0142007.s001.xlsx-clacLgGainLossAnnotat-Unnamed_45

Genes (7): TMEM214, AZIN1, TBR1, FBLN7, KLF11, ANKRD13D, NOTO
Column: pone.0142007.s001.xlsx-clacLgGainLossAnnotat-Unnamed_46

Genes (7): SFXN5, KDM2A, AGBL5, ZC3H6, H2AC19, DPP4, ATP6V1C1
Column: pone.0142007.s001.xlsx-clacLgGainLossAnnotat-Unnamed_48

Genes (6): BAALC, EMILIN1, EMX1, GCG, SV2A, RHOD
Column: pone.0142007.s001.xlsx-clacLgGainLossAnnotat-Unnamed_49

Genes (6): IFIH1, DAD1, H2AC20, POLR1B, SPR, CGREF1
Column: pone.0142007.s001.xlsx-clacLgGainLossAnnotat-Unnamed_51

Genes (6): EXOC6B, BOLA1, RRM2, ABHD1, ABHD4, CHCHD5
Column: pone.0142007.s001.xlsx-clacLgGainLossAnnotat-Unnamed_52

Genes (7): CYP26B1, CTHRC1, MTMR11, PREB, HPCAL1, OXA1L, SLC20A1
Column: pone.0142007.s001.xlsx-clacLgGainLossAnnotat-Unnamed_53

Genes (8): DYSF, VPS45, C11orf86, ODC1, SLC25A32, SLC7A7, TCF23, GCA
Column: pone.0142007.s001.xlsx-clacLgGainLossAnnotat-Unnamed_54

Genes (8): SLC5A6, PC, PLEKHO1, KCNH7, ZNF638, NOL10, CKAP2L, DCAF13
Column: pone.0142007.s001.xlsx-clacLgGainLossAnnotat-Unnamed_55

Genes (7): NAGK, CAD, ANP32E, RIMS2, TOP6BL, MRPL52, ATP6V1C2
Column: pone.0142007.s001.xlsx-clacLgGainLossAnnotat-Unnamed_56

Genes (6): CA14, SLC30A3, SPTBN2, PAIP2B, FIGN, DCSTAMP
Column: pone.0142007.s001.xlsx-clacLgGainLossAnnotat-Unnamed_57

Genes (6): REM2, DPYS, DNAJC5G, RBM4B, APH1A, GRB14
Column: pone.0142007.s001.xlsx-clacLgGainLossAnnotat-Unnamed_58

Genes (6): RBM14, LRP12, TRIM54, COBLL1, IL37, RBM23
Column: pone.0142007.s001.xlsx-clacLgGainLossAnnotat-Unnamed_59

Genes (7): CIMIP5, MPV17, SLC38A11, AJUBA, IL36RN, PHTF1, CCDC87
Column: pone.0142007.s001.xlsx-clacLgGainLossAnnotat-Unnamed_61

Genes (6): GTF3C2, RSBN1, SCN3A, C14orf93, CTSF, IL38
Column: pone.0142007.s001.xlsx-clacLgGainLossAnnotat-Unnamed_62

Genes (5): OXR1, PTPN22, SCN2A, EIF2B4, SLC66A3
Column: pone.0142007.s001.xlsx-clacLgGainLossAnnotat-Unnamed_63

Genes (7): PSMB5, PSD4, ROCK2, ABRA, ZDHHC24, CSRNP3, SNX17
Column: pone.0142007.s001.xlsx-clacLgGainLossAnnotat-Unnamed_64

Genes (5): GALNT3, BCL2L15, PSMB11, ZNF513, E2F6
Column: pone.0142007.s001.xlsx-clacLgGainLossAnnotat-Unnamed_65

Genes (5): AP4B1, TTC21B, PELI3, PPM1G, CDH24
Column: pone.0142007.s001.xlsx-clacLgGainLossAnnotat-Unnamed_66

Genes (5): GREB1, DCLRE1B, ACIN1, NRBP1, ANGPT1
Column: pone.0142007.s001.xlsx-clacLgGainLossAnnotat-Unnamed_67

Genes (6): RSPO2, SCN9A, IFT172, NTSR2, OLFML3, MRPL11
Column: pone.0142007.s001.xlsx-clacLgGainLossAnnotat-Unnamed_68

Genes (7): NPAS4, LPIN1, CEBPE, MRPS21, FNDC4, EIF3E, SYT6
Column: pone.0142007.s001.xlsx-clacLgGainLossAnnotat-Unnamed_69

Genes (5): ECM1, BCAS2, BRMS1, PPP1R3E, B3GALT1
Column: pone.0142007.s001.xlsx-clacLgGainLossAnnotat-Unnamed_72

Genes (7): NOSTRIN, RBKS, YIF1A, GOLPH3L, TMEM74, CDK2AP1, CMTM5
Column: pone.0142007.s001.xlsx-clacLgGainLossAnnotat-Unnamed_76

Genes (7): NUDCD1, CTSS, AMPD1, MYH7, G6PC2, EIF2AK3, FOSL2
Column: pone.0142007.s001.xlsx-clacLgGainLossAnnotat-Unnamed_78

Genes (6): ARNT, KLC2, SPMIP9, ABCB11, PLB1, PKHD1L1
Column: pone.0142007.s001.xlsx-clacLgGainLossAnnotat-Unnamed_79

Genes (7): FOXI3, SIKE1, PPP1CB, EBAG9, PACS1, DHRS9, SETDB1
Column: pone.0142007.s001.xlsx-clacLgGainLossAnnotat-Unnamed_80

Genes (6): THNSL2, LRP2, SYBU, CERS2, SF3B2, SPDYA
Column: pone.0142007.s001.xlsx-clacLgGainLossAnnotat-Unnamed_81

Genes (5): FABP1, KLHL41, TRMT61B, GAL3ST3, TSHB
Column: pone.0142007.s001.xlsx-clacLgGainLossAnnotat-Unnamed_82

Genes (6): PPIG, SMYD1, TSPAN2, BANF1, MINDY1, TOGARAM2
Column: pone.0142007.s001.xlsx-clacLgGainLossAnnotat-Unnamed_84

Genes (7): VANGL1, KCNV1, MLLT11, KLHL23, CD8B, SART1, CLIP4
Column: pone.0142007.s001.xlsx-clacLgGainLossAnnotat-Unnamed_86

Genes (5): NHLH2, METTL5, RMND5A, AP1G2, SEMA6C
Column: pone.0142007.s001.xlsx-clacLgGainLossAnnotat-Unnamed_88

Genes (6): SLC22A15, RNF103, THTPA, C11orf68, UBR3, CSMD3
Column: pone.0142007.s001.xlsx-clacLgGainLossAnnotat-Unnamed_89

Genes (5): MYO3B, MAB21L3, CHMP3, TIPE2, FOSL1
Column: pone.0142007.s001.xlsx-clacLgGainLossAnnotat-Unnamed_90

Genes (6): MGST3, SP5, CCDC85B, DHRS2, LYSMD1, KDM3A
Column: pone.0142007.s001.xlsx-clacLgGainLossAnnotat-Unnamed_91

Genes (6): MRPL35, CD58, GAD1, CTSW, TMOD4, CARMIL3
Column: pone.0142007.s001.xlsx-clacLgGainLossAnnotat-Unnamed_93

Genes (7): IGSF3, TRPS1, IMMT, GORASP2, EFEMP2, VPS72, CPNE6
Column: pone.0142007.s001.xlsx-clacLgGainLossAnnotat-Unnamed_94

Genes (6): NRL, PTCD3, CD2, PIP5K1A, TLK1, MUS81
Column: pone.0142007.s001.xlsx-clacLgGainLossAnnotat-Unnamed_95

Genes (5): PCK2, METTL8, CD101, POLR1A, PSMD4
Column: pone.0142007.s001.xlsx-clacLgGainLossAnnotat-Unnamed_96

Genes (7): EIF3H, FITM1, SNX32, TTF2, DCAF17, ZNF687, ST3GAL5
Column: pone.0142007.s001.xlsx-clacLgGainLossAnnotat-Unnamed_97

Genes (6): CYBRD1, PSME1, TRIM45, UTP23, PI4KB, ATOH8
Column: pone.0142007.s001.xlsx-clacLgGainLossAnnotat-Unnamed_98

Genes (5): AP5B1, SELENBP1, VTCN1, PSME2, AARD
Column: pone.0142007.s001.xlsx-clacLgGainLossAnnotat-Unnamed_100

Genes (5): MAN1A2, SLC30A8, KAT5, PSMB4, IRF9
Column: pone.0142007.s001.xlsx-clacLgGainLossAnnotat-Unnamed_101

Genes (5): POGZ, RNASEH2C, MED30, REC8, TENT5C
Column: pone.0142007.s001.xlsx-clacLgGainLossAnnotat-Unnamed_102

Genes (6): SFTPB, CELF3, GDAP2, PCNX3, TNFRSF11B, NEDD8
Column: pone.0142007.s001.xlsx-clacLgGainLossAnnotat-Unnamed_105

Genes (5): C2orf68, WDR3, RIIAD1, COLEC10, MAP3K11
Column: pone.0142007.s001.xlsx-clacLgGainLossAnnotat-Unnamed_106

Genes (5): SPAG17, GMPR2, EHBP1L1, TMEM150A, TDRKH
Column: pone.0142007.s001.xlsx-clacLgGainLossAnnotat-Unnamed_107

Genes (6): ENPP2, TGM1, RORC, VAMP8, WARS2, SCYL1
Column: pone.0142007.s001.xlsx-clacLgGainLossAnnotat-Unnamed_109

Genes (6): THEM5, FRMD8, GGCX, TAF2, DHRS1, HAO2
Column: pone.0142007.s001.xlsx-clacLgGainLossAnnotat-Unnamed_110

Genes (5): CAPG, HMGCS2, MRPL13, ADCY4, S100A11
Column: pone.0142007.s001.xlsx-clacLgGainLossAnnotat-Unnamed_114

Genes (5): TCHH, CBLN3, CDC42EP2, HAS2, TCF7L1
Column: pone.0142007.s001.xlsx-clacLgGainLossAnnotat-Unnamed_118

Genes (97): MAGI2, C22orf31, ARHGAP15, PID1, TTC28, RPL38, CARD8, AP1B1, GARIN1B, PNN, OCA2, LEP, IRF5, INTU, ARHGAP27, IMPDH1, RASL10A, FLNC, DIAPH2, SPHKAP, TRAPPC6B, PRRT4, KYNU, VPS13D, CMKLR1, CDKN2B, CRTC3, AHCYL2, LRRC4, WSCD2, RPS27L, TUSC3, TMEM240, ATP6V1F, LRP1B, LUZP2, RANBP17, HMGCS2, POLR3D, CTNNA3, IQGAP1, FICD, TNPO3, RHBDD3, ATAD3B, RBM28, CCSER1, HERC2, PIWIL2, GEMIN2, HSCB, SLC19A3, DNER, KREMEN1, IL1RAPL2, CDYL2, SMO, ZFHX3, CALU, NRF1, SEC23A, CCDC136, OPN1SW, OR51F1, SGSM1, PPP3CC, NF2, SLC39A14, NAALADL2, PRKN, GARIN1A, UBE2H, SSU72, NEFH, UNC13C, ZNRF3, STRIP2, DAW1, SND1, SGCZ, FBXO33, DYNLRB2, NIPSNAP1, WDR72, MSR1, DPP10, DMD, CHEK2, CCL20, CCDC117, ARHGAP24, TSPAN33, C8orf48, EMID1, DUSP10, GAS2L1, VWA1
Column: pone.0142007.s001.xlsx-focal_loss_genes-Conversion_to_Gene_Name_Abbreviation

Genes (80): VWA1, NLRP13, FICD, AP1B1, VPS13D, LEP, GAS2L1, TMEM240, OPN1SW, NIPSNAP1, SSU72, GARIN1A, HMGCS2, IRF5, OR2T6, INTU, RHBDD3, TRAPPC6B, KREMEN1, ZNRF3, NRF1, CCDC136, NLRP5, OR2G6, RBM28, CCDC117, CRTC3, PNN, NAALADL2, HSCB, CDKN2B, NEFH, PRRT4, DIAPH2, PKP4, MAGI2, CALU, FBXO33, SCN9A, SMO, ARHGAP27, MAD2L1, CDKN2A, TTC21B, OR2T11, LRRC4, TMSB15B, CHEK2, RPS27L, RPL38, GEMIN2, RASL10A, CDYL2, CCDC148, UBE2H, GARIN1B, WSCD2, TNPO3, SND1, TSPAN33, EMID1, STRIP2, C22orf31, OR14C36, IMPDH1, OR14I1, ATP6V1F, NLRP8, SESTD1, NF2, DUSP10, OR2T27, FIGN, FLNC, GALNT3, RANBP17, LUZP2, ZFHX3, PRKN, SGSM1
Column: pone.0142007.s001.xlsx-bacaFocal-AHCYL2

Genes (165): GFER, MATN3, OR14I1, LDAH, RBM48, IL9R, KYNU, APOB, GATAD1, EFHB, OR2T11, ARHGAP15, LPP, ZNF385B, OSBPL6, MRPS34, RAB26, PIGQ, TSR3, PEX1, C3orf80, RBM45, TMEM207, RPUSD1, TRIM59, CCDC141, CACNA1H, DPP10, METRN, KRIT1, TRAF7, OR51F1, LMF1, RAB11FIP3, WDR72, UNKL, GNPTG, OTULINL, TBL3, SGO1, VPS13D, BCL6, CTSC, WDR90, MSR1, TTC32, AXIN1, KPNA4, NME3, JMJD8, UBE2I, OR2T27, TSC2, TMEM204, ARHGAP24, PRKRA, CDK6, PIWIL2, SDC1, ZNF598, UNC13C, NDUFB10, NOXO1, ARL14, OR2T6, PJVK, UBE2E3, CWC22, PP2D1, RHOB, MAPK8IP3, NTHL1, MRPL28, CIAO3, RHBDF1, CLDN16, CLDN1, MEIOB, PPP3CC, MPG, P3H2, SNRNP25, CCL20, CCSER1, HS3ST6, OTULIN, IL1RAP, CCDC78, KCNH8, GDF7, RGS11, DMD, MSLN, FBXL16, DECR2, DNAH5, BAIAP3, HAGHL, CHTF18, SGCZ, OR14C36, CAPN15, SLC19A3, WFIKKN1, NUBP2, DNER, TRIO, TUSC3, HS1BP3, NHLRC4, IL1RAPL2, NMD3, CARD8, ZNF385D, IFT80, SMC4, DAW1, FAM234A, OSR1, CLCN7, TELO2, SOX8, PPM1L, TNFRSF1B, TPRG1, UQCC4, CRAMP1, TP63, ANKIB1, OTOL1, LAPTM4A, OR2G6, STUB1, KAT2B, FKBP7, POLR3D, PRR35, MASP1, IL12A, ARHGAP27, SPTSSB, HBM, SESTD1, PKD1, GNG13, IGFALS, NHERF2, PLEKHA3, RNF151, LRRD1, WDR24, SLC39A14, HERC2, NPRL3, RTP4, IQCJ-SCHIP1, METTL26, B3GALNT1, PUM2, SPHKAP, SSTR5, C8orf48, ARHGDIG, LUC7L, PID1
Column: pone.0142007.s001.xlsx-clacFocal-CYP51A1

Paper: PMC4641597 (part 3 of 3)
